Paper: PMC4175180
Gene lists read by software from the paper's tables and supplementary files (Rummagene). Names were converted to human gene symbols, whatever the organism studied; row order is not kept.

Column: mmc3.pdf-196-Human; mmc1.pdf-0-Human
Caption: Document S3. Article plus Supplemental Information
Genes (7): CD209, F13A1, GAPDH, GGT5, IL1A, LYVE1, ZBTB46

Column: mmc2.xlsx-Sheet1-Table_S2_related_to_Figure_3_Conserved_genes_defining_human_and_mouse_monocytes_macrophages_and_DCs
Caption: expressed in a conserved manner, which include SLC11A1, MAFB, CD14, and FCGR2A (Figure 3D; **Table S2**)  Document S2. Table S2
Genes (159): ABCC3, ABHD6, ACAP1, ACP2, ADAMDEC1, ADGRG5, ADGRG6, AGTRAP, ARAP1, ARHGAP24, ARHGEF10L, ATG7, ATP6AP1, BATF3, BCL11A, BTLA, C1QA, C3AR1, C5AR2, CARD11, CASP4, CCL13, CCNB2, CCR6, CD14, CD163, CD53, CD68, CD86, CDC42EP2, CEBPB, CIITA, CNIH4, CTBS, CTSA, CTSB, CTSD, CXCR3, CYFIP2, DHRS3, DMXL2, DOCK10, ECM1, EMILIN2, EMP3, ETV6, EXT1, F13A1, FCER1G, FCGR2A, FLT3, FOLR2, GBA1, GBGT1, GCSAM, GLMP, GNS, GOLM1, GPNMB, GPR84, GRK5, HLA-DOA, HMGCR, IFITM2, IFITM3, IL10RB, IRAK3, ITSN1, KCNJ2, KIT, KLF8, LAIR1, LAMP1, LHFPL2, LILRA5, LPL, LRRK1, LY6E, LY75, MAF, MAFB, MAP2K3, MCM2, MCM4, MCM6, MERTK, MID1IP1, MPP1, MRTFA, MS4A7, NCEH1, NCOA7, NECAP1, NOTCH1, NPC1, NPL, NR1H3, NUSAP1, OSBPL3, P2RX7, P3H2, PDE7A, PEPD, PFKFB4, PILRA, PLD1, PLEKHG3, PLIN2, PLOD1, PLTP, PPP1R14A, RAB11FIP1, RASSF2, RCBTB2, RENBP, RHOB, RIN2, RNF13, RRAS, RUSC2, SELENOP, SH3BP4, SLC11A1, SLC15A3, SLC16A6, SLC25A37, SLC29A1, SLC31A2, SLC38A6, SLC43A2, SLCO2B1, SMC4, SMPDL3A, SNX22, SNX24, SRGAP3, STAB1, SUB1, SUOX, SVIL, TCIRG1, TLR2, TLR4, TMBIM1, TMEM205, TMEM26, TNFRSF1A, TPST2, TREM1, TYK2, UBXN2A, UCK2, UST, UVRAG, VCAN, VPS37B, WLS, YPEL3, ZEB2
